Source: Rummagene, which extracts columns of genes from supplementary tables. Genes are given as human symbols even where the study used another organism, and not in the table's order.

Genes (12): DMWD, ENSA, INO80C, KIF9, PDPR, PABIR2, SLC35A2, PDLIM2, EXOSC3, FGFR2, RPS6KB1, MECR
Column: fonc-08-00537.nxml--Gene
Caption: Conceivably, the finally combined prognostic model had higher efficiency than other prognostic models. Additionally, **1**  CRC-specific genes involved in the ideal prognostic modelCSRP2BPFAM122BINO80CKIF9DMWDPDLIM2RPS6KB1MECRSLC35A2PDPRENSAEXOSC3FGFR2

Genes (1376): ZDHHC20, DONSON, CMC2, MBTD1, FUBP1, SULF2, RUMY1, CAMLG, NDUFS2, MXD1, HNRNPC, CDKAL1, SMUG1, DNAJC2, BICDL2, METTL13, SMARCA4, UBL5, TXNRD1, DHRS1, VPS33A, LRR1, HMGN1, PKP2, RBMX, PCGF3, CEBPG, TRNT1, DPEP1, ZNF792, FAM114A1, AMT, COMMD7, NR4A1, RELA, FAM193A, MACIR, NUSAP1, AP4M1, DAP3, SSR1, BRF1, CALCOCO2, RRP8, TADA2B, DBNDD2, TEDC1, CSF2RA, MAPK1, UBE2E3, MED23, PPM1B, SNAP47, TMEM177, AIG1, ATXN2L, MGAT1, FAM111A, NAAA, RBM4B, MAT2A, RPL21, PAXIP1, BRD9, BUD31, RABL2B, MCF2L, ZNF684, NEK3, ZNF580, KIF12, DUT, ANKRD42, ZNF215, RDH13, HBS1L, MINK1, ELP2, YWHAE, STAU1, ZC2HC1C, CTDNEP1, GIPC1, CD74, SFR1, NPEPPS, TMEM242, TSLIG3B, CHCHD5, PHPT1, METTL23, DCTN2, SEC16A, ZNF783, NUCB2, WDR62, TSKU, ZNF738, CEPT1, RNF4, COL18A1, MED7, KXD1, NOL6, EEF1AKMT3, PKIG, PSMA1, PRPF3, NFKBIZ, UGT8, C1QTNF1, PLEKHG3, PUF60, LRRC49, PLEKHG6, FEZ2, PON2, FGFR1, MTRFR, NXPE2, NPLOC4, SLC35A2, TAB3, ARHGEF16, OXSM, UACA, TRABD, THUMPD2, PPIP5K2, SUMF2, ZNF343, DENND2A, SPNS1, SETD9, TFDP2, ID1, IST1, ERCC5, PFKFB2, ICE2, POMZP3, WARS1, SIRT7, PTGR1, ALG2, KIAA1958, ANKRD54, ESCO2, POLM, SFSWAP, MIGA2, FPGS, ULK3, SMIM7, PIAS3, HRAS, CNOT10, HNRNPD, PRKCA, TIMM8B, FAM3A, ALDH6A1, NEMF, SLC25A29, KAT5, FBXL19, AP1B1, MECOM, NCOA1, ISY1, RBM25, YAF2, FNDC5, CD46, NCOA6, MMS19, RRBP1, RPS15A, BMP1, KRABD5, BCLAF1, HDGF, CEP68, PATJ, EPB41L1, PDE4DIP, UBALD1, MYO19, FKTN, UGGT2, RNF19A, RAB3IP, TMEM44, ZNF630, POLR1C, HDGFL2, AUH, EIF4G3, TARDBP, CD63, MAZ, ELP4, SEC14L2, RPL30, TMPO, KCTD6, VTI1A, NQO1, VCL, TRIM73, UBE2D4, CLEC2B, KLHDC4, ABCB8, ZMYM5, RSU1, ARL6IP4, MRPL42, ARMC5, DLD, TBX6, PPHLN1, ZNF276, DPP8, ZNF195, SLC38A12, METTL21A, CTBP1, MRPL55, ARRB2, HOXB6, ZNF511, RABEP2, RHBDD2, PLEKHH3, YWHAB, NFASC, EEF1D, RGS3, SVIL, CHST5, ABCE1, NT5C3B, SUPT3H, FADS2, CENPM, GABRA2, ZC3HAV1, PUS10, SOX30, NUBP2, EPS8L2, ING2, ZNF527, URI1, ACOT2, TCF3, LMBR1, DNAJC25, RABL2A, ATG16L2, DDX19B, FSAF1, EIF4H, C19orf25, SSH3, NMNAT3, CTNS, BTN3A1, LRRC32, GTF2IRD1, ANAPC13, SLC12A8, CAMTA1, YDJC, NMT2, HACL2, TTYH3, IL7, COL14A1, FPGT, INO80C, RPL28, NDUFAF5, ARMCX5, PIGQ, GPHN, GEMIN8, CP, TRIB3, TRIM11, TRAFD1, TLE3, ANKRD10, TMED5, CMTM7, MVK, PDCD6, TMEM176B, FRG1, TSPAN14, FXYD5, TCERG1, SLC25A40, DYNLT2B, UIMC1, CTNNB1, MAX, HMOX2, RPUSD1, HMGB3, SOCS2, BANP, SSB, CCDC138, ANGPT2, PCYT2, U2SURP, SLC2A8, KIF13A, ADGRF5, ACHE, CD58, RB1CC1, MEIS1, TBL2, TNFSF13, KIF4A, IFT25, PPP2R1B, COQ6, TGFBR2, GALNT10, PMEPA1, GPR35, AKT1S1, GLMP, METRN, SULT1A1, BCL2L14, YPEL3, PPIF, POLR3H, ZNF687, ETFB, ARHGEF3, CTDSP1, UBE2C, TBC1D7, OBSCN, CEP76, EOLA1, NAA40, NKIRAS2, PHLDB3, HYAL2, ZMYND11, PHC3, C2orf81, NMNAT1, SETD6, TAF1D, LARP1B, CRADD, ATP2C1, JKAMP, POLR2J3, RCAN1, ZKSCAN1, SYNPO, ZNF317, LGALS8, RPL17, WAC, RUVBL2, DHDDS, SRSF2, USH1C, CCNL1, GMPPA, CIRBP, THAP6, RNF43, SCAF4, MKNK1, HARS1, FBXO7, ELOC, SPEF2, SLC52A2, PRICKLE3, LGALS9, COL1A1, HNRNPL, TFEB, CELF2, PCNP, NUMA1, ZNFX1, ZNF675, SYT7, KLC2, NUDT6, KIF27, ARAP1, TRMT1, MRPL51, RCOR3, COBL, ESYT2, TACC2, ZDHHC4, ANKRD11, EIF2A, MCRIP1, SATB2, SPAG9, FAM86B1, TCF20, ADAP1, COL6A2, SUMO3, LIN54, ARIH2, PLA2G15, GSN, RPLP0, UGDH, RBM5, MTA2, SKA2, RAB15, EXOSC3, CLBA1, MOK, FAM174C, EED, SMG7, PIEZO1, ATL2, SPOP, ABTB1, INPP5F, PSMD9, ZSCAN30, HCFC1, SPATS2, SNRPD2, TTC14, NHERF2, DGKZ, ACAP3, GCNT3, CCDC66, OXR1, RPS6KB1, VPS18, VEZT, SH3YL1, IPO11, COL1A2, ACOT11, PHLDB1, ARPP19, MAP3K8, NEIL3, ARHGEF39, TBC1D10A, LIMK2, ACOX3, COPB1, PUS7, OGFR, RNPS1, MCM7, LIG1, SLC13A3, NDUFAF1, ARMC10, LIMA1, RFX5, TRAF4, ANKS3, FAN1, FAM168B, ELF4, HMG20B, KIF23, SQSTM1, LLGL2, ITIH5, IK, MRPS28, TMEM59, LRCH3, MARF1, NPIPB3, SLC48A1, ZNF283, SRSF7, SETD5, PPIL2, OSTC, IFI27, PPM1N, CD44, KRT80, TMEM170A, MTSS2, HEMK1, DFFB, FMR1, DUSP11, PRMT5, GK5, UNC119, SNAP23, KIAA0040, PAPOLA, SNX11, SLC44A2, SMPD4, WBP1L, KDM5C, ZNF266, FOXK1, SYNE2, USP4, ADCY6, DCTN6, CNOT3, EDF1, MTFR1L, METTL17, MGRN1, PDPR, SH3TC1, SUMF1, SMAP1, MVD, ALS2CL, GORASP1, DPP9, TRIM13, MPDU1, ST3GAL4, LRRFIP1, HAUS1, MARK3, SLC35A5, PPP6R3, WDR33, DNASE1L1, MRPL52, ABI2, AIFM1, HNRNPH3, S100PBP, TBC1D17, NUP88, CEACAM1, PEX2, SYK, DNAJC12, MRM2, RO60, ZNF430, MIB2, RAB40C, CCNB1IP1, FOXK2, STX10, AFTPH, CBFA2T2, CERS5, PCK2, TRA2A, MAP7D1, HIF3A, UTP23, GMIP, BSDC1, MORN1, WDR45, PTK2, SMG1, CNOT9, RRAGB, FBXO22, SMARCA2, GCA, NR2F2, NDUFS7, ETHE1, FAAP100, MCCC1, PRR19, USP53, ODF2, FHIT, METTL26, VPS45, CISD2, TMEM39B, CHEK2, PDHA1, PTRH2, CNOT2, TREX1, DIS3L2, IRF3, VPS28, DDX19A, ABCB9, REPIN1, SHC1, ZNF7, EIF2B1, NPIPB4, GCAT, PDCD4, ACAD8, ZNF606, GCDH, PRMT1, ETV4, PDHX, NT5DC2, SLC12A2, CHTOP, CCL28, FHL2, UBE2E1, FAM221A, PCNX2, DECR2, NMRAL1, COL3A1, HNRNPF, CEP152, ZFP69, THADA, IL1RAP, MON2, GGPS1, COA5, RREB1, OGDH, RBP1, IFT172, ZNF558, NDRG2, NFKB1, MPI, NFIA, NCOR2, B4GALT2, ESR2, SPATA13, SLC25A19, PROSER3, NR4A2, ZNF585A, CSAD, ARL17B, MCFD2, RBMS2, TMEM230, WDR41, CCDC144A, HDHD3, DOCK6, ZNF765, SULT2B1, FCGRT, ELAC1, ACSM3, FAR1, EHBP1L1, LSM12, LDB3, CPSF7, PIK3C3, SUPT4H1, UMPS, PSMD11, PFKM, KRAS, LMBR1L, SHF, SLC12A9, FBXO3, UBE2I, ZNF528, DCTN5, SLC66A2, TXN2, VGLL4, PGCKA1, TMC7, NFATC3, STYXL1, SPG21, RNF146, COQ8A, KLHL24, ELMOD3, MAF1, BANF1, PABIR2, NME4, KDM6A, DBF4B, WIZ, FBXO16, SFXN5, CDK10, ARPC4, ASCC1, KYAT3, EXOC7, ETFA, TTI2, ARHGAP32, RPL34, TSEN34, ZNF140, NUDT5, ARRDC1, TMED4, RNF44, SRSF3, SIMC1, RBFOX2, FLT1, TPRKB, NAA35, ZFP64, ISG20, ZNF169, NDRG1, FBXO5, RMDN1, RUVBL1, MTO1, TMEM33, PODNL1, NICOL1, MLXIP, FKBP3, TTC8, DMWD, TBC1D22A, GTF2IRD2, TBCB, TPRA1, NFS1, STXBP4, LAMP2, LSM7, VRK3, EPS15L1, ZNF571, LRRC36, CREBZF, NOL8, HNF1A, MZF1, P4HA2, ANKH, MED24, CUL4A, PIGO, ERCC1, BCL7B, SLC6A9, PSME1, RTKN2, MTMR14, ANKRD49, POLR2J2, RBM7, ZNF724, ABCD3, PTK2B, TTC9C, NPIPA5, STAG3, IFT43, MTMR2, ETFRF1, IGF1, ACIN1, POM121, PLEKHA5, MICOS13, CARD8, RIC8A, C5orf22, ARHGEF11, USP33, CLDND1, GLS, HTATIP2, SERPINE2, BICD2, HNF1B, HMGA1, BCAP29, DYNC2LI1, POLR2H, DCAF6, DIP2A, PTPA, FANCD2, ERRFI1, HMBS, MXD3, RUFY3, ATAD3A, SYNJ2, ZNF514, ZFC3H1, SNUPN, PDP1, RUNX2, RPL6, CLPTM1, BIN1, RPL35, SH3BP2, HERC4, OTUD6B, ETV7, GFER, RNASEL, PSPC1, DAPK2, CDK18, CFLAR, CIBAR1, GOLGB1, ABCA9, HMGB2, COPS7B, ATP2B4, L3MBTL2, LRTOMT, AMZ2, LENG8, PAM16, SCP2, D2HGDH, RAB11FIP1, LRP8, ZNF875, SLC68A1, CALD1, SLC35B1, PLEKHM2, AFAP1L2, ATP5PF, TP53I11, TUBGCP2, ZNF124, MAGIX, SLC7A6, FLYWCH1, MESD, CXCL12, TNKS, NUP43, MRPL23, IFI35, PCNX4, LMF2, RBM26, DYNLT3, INTS14, ZNF66, RPE, MORF4L2, NBPF1, LUC7L, SGCD, PTOV1, CYB561A3, PRRG1, FOXP1, MFF, PSMD6, KIAA0930, SLC35D1, ASTN2, GOLGA4, CEP41, INPP5B, FAIM, CPNE1, TRIM33, MRPL21, ZNF384, PDXP, ZNF19, PTCH1, CENPL, SEC31A, UQCC1, TADA3, MMAB, RIOK2, ERF, NREP, STK25, SLC35B3, FDFT1, GALK2, CGREF1, TIPRL, ZNF250, MED11, ENTPD5, PPP1CC, ZNF233, ZNF614, LCLAT1, GPHRA, PDCD10, USP49, LRRFIP2, MRPL45, HAUS8, TMEM9B, NCOA4, EXOSC10, RANGAP1, DDX49, DCTN3, PKMYT1, LPCAT3, TBC1D1, SLMAP, CKLF, PPP1R12A, SPIRE2, AP2S1, SLCO4A1, TOB1, SMIM12, CEP63, SLC41A3, RPS27L, ZFYVE28, RPAP1, DCAKD, ZSCAN20, DECR1, MNX1, HGF, CCDC32, ZMIZ2, ZNF664, SC5D, MAFK, CLYBL, OPA3, ACTR6, SLC5A6, EDA, FAM135A, FDPS, ATG12, ZNF721, TRIR, CRCP, ENAH, CS, ADCK1, CLK1, BTD, PLD1, DEPDC5, MARVELD2, NFATC1, CCNT2, EEF1AKMT2, ANKRD9, LTBP4, PPIP5K1, LRRC20, ZBED5, UVRAG, SP140L, NABP1, HARS2, COA1, OSBPL3, ANKRD13D, ABHD17A, DMKN, NUP85, RELL1, AP2B1, ZC3H11A, SLC25A26, SERAC1, ASNS, NAE1, IL15RA, DDX55, GDPD5, MIF4GD, NPDC1, DCST1, MED17, SLC44A5, DDX39A, PYM1, NGLY1, DUSP10, TLDC2, ABRAXAS1, UBE3D, LPAR2, BRD8, HGSNAT, STX16, EBPL, SEC14L1, CENPK, HPCAL1, STAT3, POLD3, ME3, SNRNP40, TRA2B, STAMBPL1, CRYZL1, FGFR2, TMUB2, UTS2, DDHD2, SLC35E2B, BTBD3, NEK6, TKT, PDLIM5, DBNDD1, GEMIN2, ATP6V0A2, NUDT16L1, CHTF8, THAP3, CCDC124, SNX13, SORBS1, SYTL2, IL11RA, FMO5, MICALL2, SNRNP200, CCDC126, ADPGK, RPL26L1, ALDH5A1, CRTC3, PTPRE, TMEM161B, CHID1, RNF166, KIF9, SYNGR2, MYO1G, MDH2, AACS, SAR1B, TTC31, PSMA2, SP140, ITGB4, CDYL, MID1, CABIN1, CD55, DNAJA3, PICK1, BFAR, CELF1, SRSF11, SYBU, ENSA, CDK16, BCOR, MECR, MST1R, DNASE1, PAM, DERL3, NAPA, TSPAN4, PSME3, RAMP1, SREBF1, TBC1D9B, CYBC1, PKP4, PLEC, CCDC14, CDK11A, PCBP2, PIGL, C12orf43, IFT88, SPATA20, ZNF410, DPH5, ANKLE2, TIMCC, SORBS2, RPS6KA1, GGT1, CYP46A1, TSC2, FLAD1, TMEM138, UCHL5, RPS21, RALGPS1, CDH23, CREM, EEIG2, ZFP14, ZNF398, AIDA, RBM6, PRKRIP1, RXYLT1, U2AF1L4, GTPBP3, RPS24, SZT2, ZNG1E, PARD3, MTA3, PBRM1, C1orf198, NARF, PRMT2, MYL6, VPS53, DLG1, TRIM14, CLPP, CGGBP1, KLC1, GTF2H1, PPARGC1B, ACTR10, RER1, NEK2, KIF20B, PIGP, B3GALNT2, VKORC1, TIA1, HMGN3, NFX1, ABLIM2, MADD, GRN, P4HTM, ANAPC11, LTBR, SH2B1, RHOC, SGF29, CASP8, PLCE1, MRPL4, SLC25A3, STEAP3, CCT4, MELK, TRMU, WDR26, TRPC4AP, PKN2, BLNK, AKTIP, KDM2B, CHMP7, PIGH, DIPK2B, ATOSA, FTSJ1, BABAM1, KANSL1, PSME2, SMAD4, KIAA1217, RAVER2, RPS3, SLC15A4, PSMC5, ATG4B, VPS29, SAXO6, USE1, NPHP1, MAPRE3, PEX13, CDC42SE2, RRN3, CCM2, MFSD12, SZRD1, RAB11B, TCF21, NFE2L2, MRPL10, SCNN1A, UEVLD, LEMD2, BIN3, UBE2Q2, MPST, EPSTI1, ICA1, PCSK7, AFDN, YIF1B, ZNF76, SIGLEC10, GPX2, SEC24D, ELP5, PGS1, EZH2, RAP1GAP, MBD3, SCRN2, DDX20, PNISR, THUMPD3, IKBIP, ARHGAP26, TAOK3, ABHD3, BCKDHA, GINS4, SNAPC2, SMC6, PLEKHS1, TEFM, CAPN2, ZNF226, PIGG, CCT3, ADI1, TMEM107, PLA2G10, TXNL4A, TMEM91, SLCO3A1, UBA2, LZTS2, SDHAF2, HEXB, CHD3, B3GAT3, CIMAP1B, XYLB, THAP5, PABPN1, IL17RE, TJP1, SRSF5, MTIF2, FAM3D, TRIM37, PIK3R2, MARVELD3, NPRL2, POC1B, INPP4B, ORAI3, VEGFA, PXN, PHF12, SMCO4, GLRX3, ANTKMT, MYB, RANBP1, DYNC1I2, JCHAIN, TOM1L1, ZCCHC9, RPGRIP1L, NR1H3, VPS50, PRDM2, PIGX, PDLIM2, BLTP3A, PEX26, TEX30, DAG1, ENOSF1, CYRIB, SUOX, IYD, ARHGAP27, ATP11C, BORA, TAF9, SHMT2, TAF6, CD320, CDV3, GLOD4, LIMS1, CAB39, SLC75A1, SIDT2, SH3PXD2A, MAGT1, EFR3B, HAUS3, TOP6BL, OSER1, EIF5A, ITGB3BP, DPH2, AFG3L2, BRPF3, ALG3, HOXB3, CCND3, MOGS, SH3BP1, TBC1D8B, SIRT2, ZMYM6, MAPK3, HOMEZ, DYRK1B, AP1S2, PI4KB, HEPH, FAM76A, MZB1, OXNAD1, PDXK, MAP3K4, PHF6, DRG2, WRAP53, ZNF20, INPPL1, TIAL1, MRPL48, CEP78, SETD4, CLIP2, HR, CARD19, ZNF396, ARHGAP4, FBLIM1, CASK, ZNF692, HAUS4, RASEF, TTLL5, IMPA2
Column: Table_1.XLSX-CRC_univariate_COX_regression-Gene
Caption: analyses of overall survival to evaluate the prognostic impact of each AS event. Consequently, 2,**1**  Click here for additional data file

Paper: PMC6262947
